Paper: PMC10853546
Gene lists read by software from the paper's tables and supplementary files (Rummagene). Names were converted to human gene symbols, whatever the organism studied; row order is not kept.

Column: 41419_2024_6501_MOESM1_ESM.pdf-2-qRT-PCR
Genes (17): NANOG, GAPDH, MAP2, FOXP2, CUX1, TUBB3, SATB2, POU5F1, PPP2R2C, TBR1, PAX6, CUL4B, PPP2R2B, SOX1, DCX, BCL11B, SOX2

Column: 41419_2024_6501_MOESM1_ESM.pdf-5-Antibody
Genes (11): CUX1, SOX1, SOX2, MAP2, BCL11B, PAX6, SATB2, TBR1, POU5F1, EOMES, NANOG
